Source: Rummagene, which extracts columns of genes from supplementary tables. Genes are given as human symbols even where the study used another organism, and not in the table's order.

Genes (572): KIF15, GRAP2, OR8B8, NUP42, CYTH4, RGS5, TRAPPC3L, HRG, ADAR, SVOPL, CDH5, CMTM7, ALDH1L2, SSBP2, PCP4L1, ATP2C1, FAM194C, BCL2L11, PPA1, TRAPPC8, PISD, GPR19, ANAPC7, TMEM254, WNT5B, GRAMD1C, RPS4X, NR2C2, ATXN7L1, KIAA0040, HECTD2, SLC38A9, RIOK2, FAM219A, TPRG1L, SCYL3, TRAIP, EYA1, SEC23IP, PURG, TCEAL7, IKBKE, DZIP3, KLF16, FOXA2, FLVCR1, STEAP4, SLC18B1, MRPS25, FZD10, OR4D6, HMMR, DUSP9, TMEM252, KHDC1, ZNF229, CPNE8, CHRDL2, RSPO3, C10orf120, RBL2, PRDM4, PRKAR2B, RUBCN, COQ5, BAP1, STYX, SAV1, STK26, NMD3, TMEM89, MAGEE1, CGB2, SNX27, LCE4A, CTHRC1, CHCHD5, REEP1, CRTAP, NT5DC1, TSPYL4, YRDC, PPP1R12B, LYPD3, NUDT4, ZNF445, ZNF33B, ZSWIM8, KRABD3, UPB1, PBDC1, UPP2, ZNF736, ICA1L, ARHGAP28, ZNF100, KEL, CMYA5, SLC30A10, C5orf63, UBA3, RPL5, VEZT, RBM12, ZNF98, LRRC40, C11orf24, ADAM15, C10orf88, UEVLD, ANKEF1, GNG4, SLCO4C1, WDPCP, GOPC, NICOL1, DARS1, HARS1, VEZF1, RPGRIP1, WDR72, OR10AD1, RPS13, POLR1A, TDRD1, ZNF729, CDC42EP4, TMEM18, SAMHD1, ELMOD3, GAS2L3, GARIN1A, CSRP2, OR10V1, RGS16, DNALI1, SMIM18, CPAP, KDM2B, EXTL2, COX10, HAT1, MEOX1, PRDM13, STARD5, CHAMP1, RIT1, CFAP20, ZNF544, LACTB2, CBLN1, BANF2, ZNHIT6, FGF4, FMO4, SLC35D1, GALNT16, RNF216, GPX3, NUTM2G, FAM78B, SERPINA1, SGSM3, RLF, DEFB129, SLC46A1, SMC6, SCFD2, LANCL2, KCTD18, DIMT1, OR2AT4, SPTY2D1, CELSR1, DNPH1, CDR2, DYNLT3, KCNK5, CD84, AK5, PFDN4, GHRL, GAREM2, STK17B, NCF2, PTPRJ, GBP3, RARS2, AKTIP, PLEK2, TCEA3, PRXL2C, MTRFR, RHAG, GRM6, TRAPPC12, CAND1, ZNF860, GFI1, MCRIP1, VIPR1, R3HDM2, VWA8, INSL5, IGFL4, MLEC, NNAT, LYZ, WDR31, RSPH3, THAP4, ZCCHC13, DDX20, CPZ, SMC1B, EIF2S2, MIEF1, SMARCB1, NANOG, COL4A2, SHOC2, ZRANB3, LNPEP, DNAJC24, SIAE, GPR156, KRTAP1-5, PCGF6, GIPC1, DOCK2, VDAC3, PPT1, AGAP6, FGF23, SYVN1, GLB1, CH25H, LYPLA1, TEX29, SPON1, RPS6KB1, ZNF493, KLHDC8B, MYH11, STON1, PAWR, PRMT3, MAPK8, NEURL1, RBM3, KLF13, SLC12A6, RAB2A, TMEM69, CFAP300, DHX9, MRGPRX2, DAZL, KCNJ6, EPHX1, HYAL1, IL17RB, DUSP19, DYRK4, DMRTC2, FGR, SNX2, TAF4B, OR13A1, DGKH, APTX, CLDN34, ZNF320, ADCK2, PKD2L1, EREG, RGS22, TXNRD1, VHL, BRPF3, PHACTR3, WDR83, NXF2, SHCBP1L, FYCO1, RDH10, HEY1, HSPH1, SOCS7, SLC4A10, EIF2D, PDZD4, GADD45B, BEST1, RAB2B, CDCA4, CCDC60, MKRN2, ADAM2, SYNDIG1, TIAM2, ABCA3, TTC17, DCAF12, NBPF14, STOML1, TLR2, KRTAP19-3, SNX11, CA2, AAK1, BAAT, PLPP2, KBTBD2, CARMIL1, MEF2C, ETFBKMT, PXDN, ATXN7, DGKI, ZNF622, PAQR9, PIP, GUCA2B, KTN1, MYL7, MON1A, DEFA6, SHC3, AMBN, ARMCX2, SPPL3, NUCB2, GPN3, TNPO2, P2RX7, BKGD, GLOD5, GPR132, NFE2L3, KCNMB1, SAMSN1, LGR6, SLC44A1, BBS10, AEBP2, CALCB, H3-3A, GCLM, POPDC2, SPHKAP, STK33, SMIM24, UBE2D3, MROH9, CAV2, NPBWR1, ITGB3BP, ZMAT1, PMFBP1, UBE2T, RIMBP2, ZNF420, MAML1, BNIP2, ENOPH1, PARVG, PRNP, REPS1, GBX1, EIF3E, GOLGA6C, TRPV2, GGH, CACYBP, EFCC1, ZBTB18, OR4F15, CYP4F22, INSR, CYC1, NEMP2, ITGB1BP2, VSIG2, RPUSD1, GLI2, TTC8, NCOA5, ADCY1, ELK4, BRF2, NUDT21, F11, PPP2R5A, AP1M1, SEMA3B, SYNJ2, KBTBD7, SLC17A1, GALNT11, OTP, EDN2, CCDC3, NSG2, HHIP, PKP1, ZNF233, ZNF8, GPATCH8, DAG1, SOD1, SPOCK2, TRAPPC2, SPINT3, TSGA13, MKLN1, PLPP6, AFAP1, TAF6, CRP, IFNE, APEH, SYNCRIP, TOM1, GGACT, KBTBD6, OR6K2, FBL, RAP1B, MAB21L3, SLC22A2, ANXA10, MAOB, SGPP1, XKR9, HELQ, VIM, UBQLNL, KCNIP4, CEP97, RGPD3, WSCD1, FTCDNL1, PWWP2B, S100A11, IL36A, FGD5, HCLS1, ZNF219, RNF41, MOXD1, SLC9C2, RALGPS1, GUF1, LTB4R, CYLD, ZNF558, RBMXL3, PFAS, MAP3K5, FAM161A, RHEX, FCRL1, ACP3, PTPN9, RAB39A, ADSS2, PFKFB4, C3orf62, RHOT1, LGALSL, RPUSD2, CSNK2A2, SLC24A4, ATP7A, KIF6, YARS2, NELFB, IFI16, XYLB, QTRT2, PIGA, NGB, CTNNA2, DKK1, SKAP1, CENPE, ENTPD8, FAM110C, HECTD1, RUSF1, ZBTB9, TBX2, RNF220, TECPR2, ZNF573, FAS, MLF1, AKAP9, SUN3, OR6C1, CPVL, TPBGL, KRTAP4-4, USP8, SAE1, ZNF273, UBE2QL1, SETD1A, ATP12A, DTL, TCEAL4, RBM20, PPM1D, KDM3B, CCDC28A, KIAA1143, DYNC1I2, ARPC2, MAGEB5, GJA4, WHRN, OR4D5, VPS36, MIS18BP1, DPH1, FKBP4, VPS45, GOSR2, TMX3, JADE2, DDX21, ENAM, AHSG, HELZ2, SMCO4, UCK1, TMEM184C, AGPAT5, AP3S1, DDX59, COTL1, RYK, CD14, ZNF557, AACS, STK32B, PRR14L, ZNF611, PRSS54, SLFN11, KCTD5, BRWD1, KPLCE, RORB, CRLF1, H2BC21, SERPINA9, POTEG, IRAG2, TDRD5, FRS2, GEMIN6, NDUFA12, INPP4A, CMAS, CHUK, MLYCD, TANC1, GNB1, FRG2B, PTK2
Column: Table_4.xlsx-Overlap-706_elements_included_exclusively_in_WT_HEK293

Genes (224): MTMR2, SLC1A1, UBC, PEBP4, ROCK2, IGSF11, ARL2BP, CRYAB, ERF, STX6, MTRF1L, TNFSF9, TTC39C, FCHSD2, AVL9, ANKRD30BL, MRGPRX4, C1orf162, GOLIM4, ITGB5, SERF1A, CYP27A1, RPS6KA5, PPP1R21, CIMIP1, LCA5, ZNF691, C14orf39, FOXR1, RNF112, ZP4, SRBD1, GOLGA8B, TARP, CEP83, CNMD, RGPD4, PELI1, SPRY3, PHF20, HBB, AATF, OSBPL3, RGPD1, CNTNAP3B, IGF2BP2, SLC52A3, ACKR3, SYT16, SLITRK3, TMTC3, RLN2, MAB21L2, CAV1, TAOK1, HSD17B13, GIT2, LRRK1, RHOJ, HIP1R, KRR1, NOTCH2NLA, CBX5, TBC1D3H, MDM2, CNOT4, SOX30, PAX8, TBC1D12, SCRG1, SNAP29, GPR150, GRB2, IFIT2, NYAP2, H2BC15, CYP7B1, RAD21, KIF4B, GNB4, RGS1, GAREM1, RPS10, CACNA2D1, ST7, DCAF5, FADD, NXPE1, DENND5A, NRARP, SLC27A3, OR4F29, GABRR2, TMPRSS11E, RCN2, OR11H4, DSCAML1, NOSTRIN, FBXO32, UNC5C, ADGRA2, GJC1, ITGB8, TRIM73, TRIB1, RSAD1, CANX, FAM24A, SPATA31A3, PDE6A, RGS12, NPEPPS, POTEB, RCL1, PNPLA7, M1AP, VPS13D, FOXD4L3, PODXL, CARD18, DGKZ, PPFIA2, CYTH3, LPAR4, SPATA4, SLC38A11, TNFAIP6, SMN1, LAPTM4B, OLIG1, DGCR6, RIMS1, RPA3, LRFN3, WWTR1, TRIM64B, SLC3A1, ADAM9, CNTN1, GRAP, PTPN13, NIPSNAP3B, KCNG3, ATG10, CATSPERT, RSRC1, C14orf180, KRT222, SUPT7L, SMAP1, LAMB1, ZNG1F, C22orf23, SPINK1, SMN2, SLC5A12, TMEM196, FHL2, FBXO4, BCAT1, IL1RAP, SMG1, S100B, TXNL4B, LRGUK, ASB4, TRIM48, POTEH, CP, IFNAR1, KIF13B, CDK8, RSPH10B2, BPIFB4, ARHGEF12, ZNG1B, SLC5A4, DRD4, SACS, RTL9, ZNF652, GIMD1, CAMKMT, AOPEP, DEGS1, PSMD14, RIMBP3, LRRC8B, OR11H12, TMEM237, OSCAR, GFRA4, EPN2, C1QL3, LEKR1, LACC1, ZYX, MICU3, SESN1, TRAF6, VAPB, EHF, CHPF2, FOXD4L5, ZNF615, UBE2J1, ADAM7, RNF19A, TM4SF1, KCNJ13, COL9A3, SELENOT, KCND2, HRK, MDFIC, AASS, OR1A2, POU5F2, EHD4, PRDM7, GALNT5, CRLF2, NOTCH2, FAM20B
Column: Table_4.xlsx-Overlap-304_elements_included_exclusively_in_MGG8TPC

Genes (173): CAPN13, TLE1, KCNV1, ADGRV1, ITPR2, PCLO, PHLDA1, ZFP36L1, GAPVD1, TSN, DOCK3, UNC5D, KIF21A, NR5A2, CWH43, QPCT, PREX1, THSD7A, KANK1, POT1, BCHE, UNC80, SATB1, ARRDC3, RARB, CALD1, TIAM1, HAPLN1, BCL11B, ANKRD28, SKOR1, MYT1L, FAM204A, MAT2B, SPOCK3, DOCK10, CNTNAP2, ERCC4, EPHA3, USP46, KATNAL1, TMEM38B, PLS3, CBLB, RND3, MTHFD1L, NFIA, CTNND2, COPS8, TBL1XR1, ICA1, DAD1, RASL11B, DCBLD2, PLK2, VWA3B, AHCYL2, MYO10, SLC39A10, KLHL13, FTO, EHBP1, SLC1A3, LRIG3, GUCY2F, B3GALT2, MAP2K5, MYO3B, PSD3, RAPGEF4, MAGI1, PLEKHG1, RAPGEF2, FGF1, BBX, TBC1D5, MTERF1, SORL1, CCND2, ZNF716, STOX1, MGAT4A, GPR158, JAZF1, POTEA, BRINP2, NAV3, NR2F2, MTUS1, HAO1, ZXDA, TCF4, PCDH17, CRIPTO3, SASH1, ZNF608, ALG10B, DPP6, TNRC6B, PCDH15, ST8SIA4, FAT4, NUDT12, ZFHX3, ANKRD50, S100G, ALCAM, TMEM17, SOX2, CSMD3, RFPL4B, WWOX, KDM4C, BMPR1B, DUSP6, EDA, TNS3, SPIDR, SLC8A1, SGO1, SRGAP1, KLHL4, ZNF621, ROBO1, CYRIA, EPHA4, SLITRK1, KCNH5, BRINP3, OXR1, MAGI2, CCNH, CNTNAP5, COL22A1, ARX, GRIA3, PGK1, RBMS3, KCNT2, ZNF385D, FUT8, NLGN1, LNX2, QKI, NXPH1, KCNJ2, MACROD2, BICD1, HDAC9, AKT3, CT83, DENND1A, RC3H1, C1orf87, TPK1, CLINT1, ADGRL3, TLE4, ZBTB20, FIGN, NTM, DLGAP1, NFKBIZ, PREP, GYPC, ANKRD55, ANXA1, DSP, PLA2G4A, EFNA5, TOX, PLXNA2, CDH18
Column: Table_4.xlsx-Overlap-211_common_elements_in_MGG8TPC_WT_HEK293_and_E1_HEK293

Genes (951): MN1, PIM1, SPPL2B, CLDN14, ZNF789, CHD3, DDTL, TOB2, TBC1D22A, FBXO17, CCNI, ASB2, WDR74, FBL, CHIC1, GSE1, HCST, FBXW8, PRX, IL12RB1, RHPN2, NKD2, NUGGC, UBE2Q1, EIF1AD, MLLT6, MXRA7, CREB1, SZT2, KDM4B, HNF1A, IFNL2, KCTD15, DHX40, DDX55, FNDC10, GRAMD2A, HMGXB4, SMARCD2, KISS1, PHYKPL, DCLK1, EPB41, SSC5D, METTL23, CYP4F2, RNASE12, SLC35F3, AHNAK2, TNNI1, C21orf58, HNRNPL, PGLS, ZNF837, CASQ1, PNCK, NPY4R, ARHGAP5, PTK6, ALG10, HS6ST3, UTP18, GRAMD1A, BSND, UPK3A, FGF21, UBC, ITGA11, L1CAM, DPY19L4, CIMAP1C, TCF3, RPL19, PITPNM3, ZFP36L2, IFNGR2, COPS7B, SUPT5H, CDK16, LGALS4, HCK, NDUFAF3, RXRA, PAFAH1B3, TTC28, NCCRP1, SLC22A23, MYL2, CHMP6, SSBP2, SESN1, STK10, UBASH3A, ANG, UQCC6, PLXDC1, PRKCI, TNFSF9, BCL2, ADAMTS12, WNT7B, SPOCD1, PPP6R2, RARB, GPR142, KMT2A, TBCA, TMEM242, PRDX1, LRFN1, PLXNA4, C19orf33, DNPEP, SHOX, OR6S1, GHDC, FFAR3, SESN2, NOP53, B4GALNT3, TSPYL2, PNPLA7, DEDD2, SLC7A10, AVPR2, NEGR1, AHDC1, STX1A, DICER1, ZBED1, NOC4L, FTL, GABPB2, ZNF395, MEGF6, ACTN4, VAV3, MYO1F, LHFPL2, BAZ2B, KANSL1, CTNNB1, MARCHF10, MYO18B, SIK1, PTGIS, RTBDN, IRGC, THBS1, CDCA2, SYNRG, FCGR2A, WNT16, NFKBIL1, LAMP1, CEBPA, FOXD2, APOL5, EMP3, SOD1, COL5A3, ETS2, PEAR1, SLC71A1, MBTPS2, SCAMP1, MUC16, GGA3, STPG4, ANO1, MLN, PIH1D2, SLC38A10, UBTD2, HIPK4, TSC1, YJU2, IGFL1, WSCD1, MAGI1, RAP1GAP, LCK, HMOX1, UVSSA, FGF18, FAM53C, RPS7, WDR87, DHRS4L2, SUPT7L, CD300LB, USP30, RASA4, MB, C19orf81, ANO2, PHC2, DLG4, AGBL5, PCBP3, PLEKHG2, ZNF875, SERPINE3, BARHL1, ECH1, C16orf95, PAF1, CENPP, RCOR1, TMEM45B, C1QB, SIM2, UBE2I, CHD4, TMEM121, SELENON, PLEKHH3, BANP, LRRC7, CST11, ZNF827, IL17B, JUN, MAP4K1, ABTB3, TMEM91, STX16, FKBP5, CTNNA1, CTAG1B, MAP3K12, ADGRF3, WIF1, EFCAB11, SULT4A1, PRKAR1B, ACTRT2, ZDHHC22, TNP1, SCNN1G, HAUS7, LRP1, PDK2, BRWD1, ERG, TMEM145, ARHGAP29, SLC25A6, ARHGAP33, ADGRG1, KLHL3, FEM1B, C1QTNF3, OPN1SW, STMND1, UBE3B, PLA2G6, CPEB4, CCDC88A, ZNF629, KDM6B, DLL4, SLC2A6, ZNHIT3, RABAC1, ACSF3, CYP2S1, FRG1, PRKCH, CDH22, CACNA1I, SMG8, LRP6, HSP90AB1, CLVS2, FOXL1, ONECUT3, ATP2B3, CD68, SCGB1A1, INTS12, GPR84, THEM4, LGALS14, GMDS, LAMC3, TP53TG3B, EXOC3L4, CHRNA4, ITGB3, CLTC, NRARP, IRX4, HPCAL1, NAP1L1, CCN6, PAPSS2, SYNGAP1, ZNF469, KCNQ4, ZNF703, GRAMD4, ACTL6B, LTBP4, ZNF557, MMP17, DHRS3, EGR3, CD99, REXO4, EFCAB14, OTULINL, LRBA, HSPE1-MOB4, CRYBB1, ERO1B, HUNK, CCNT1, NDUFS7, SMAD3, WDR45B, SEMA6B, BBC3, TMEM222, PARVB, NUF2, CADM4, ASMT, CEP112, IRF3, ZNF227, ITGA9, GALNT9, WNT3, RPL21, CDH4, IZUMO1R, KCNMA1, RAI2, ARAP3, SPACA9, ADARB1, SHLD2, TMEM259, PLPBP, SRRM3, TRIP4, RBFOX3, PDCD5, PES1, UQCRFS1, SUN2, CSNK1D, LGI4, SLC60A2, SEPTIN9, QSOX2, PDIA4, SLC25A48, POTEM, TCTN2, GBA1, LGALS7B, THRB, NID1, CAMTA1, PRCD, COL26A1, CAMK2A, NLRP1, MECOM, PVALB, CA4, BRF2, IFNAR2, ARID1A, NPHS1, MAG, TTC9B, HEYL, CHD9, FAM241B, DEDD, SIRT4, NXN, TNFRSF13B, ZMPSTE24, RBL1, TMEM101, WNK1, CYP2A6, MXRA8, CACNG2, CABIN1, VEGFA, PCLO, TRIP12, STAT6, PLA2G7, MRPS23, ABLIM3, DNAH17, SEMA3F, LMTK1, JOSD1, TMOD1, DDI2, URI1, MFSD6L, GNB2, ATP1B1, FOXC1, C19orf12, CCAR2, TFDP1, NOCT, CLIC1, DNLZ, ZBTB40, RASD2, STC2, LRFN2, KCNJ2, DMAP1, LGALS8, FCMR, ZNF92, CEP85L, AHRR, CHEK1, SHANK1, RFPL4B, IPO4, KCP, LINGO1, ADGRL4, GOLM1, CYP2F1, JARID2, TIMM9, GUCD1, MPLKIP, ATF4, SLC16A2, AGPAT3, HIGD2A, CARD10, FLNB, FABP6, MPP2, GTF2H4, CLEC16A, EIF2D, DLK1, EZH2, CACNA1B, HLA-G, ARSA, B3GNT8, DCAF10, LIMCH1, NEU2, KIF6, ATP5MG, TEX101, NKAIN2, GPR3, RBFOX2, HEXIM2, UFD1, LVRN, NCOR2, COG7, LONRF3, WNT3A, NAGPA, ATF7IP, TSPAN4, CACHD1, ITGA8, SYCN, TNFRSF8, JADE2, ALDOA, XXYLT1, AP3S1, TOB1, ZBTB7C, HJV, ACTR3B, APLP1, PTAFR, PSMA4, HMGN2, ZNF569, COL18A1, TRIB1, VPS37B, DHX33, LSM14B, MYH10, CDC42BPA, TRARG1, B4GAT1, GLTP, CHST7, ZNF71, SPTBN4, CFAP53, CWH43, NOSIP, DIP2C, ZNF213, MMEL1, RIMBP2, CABP1, FAT3, MTMR3, NES, FOXJ3, PKD1L2, LUC7L, LRRC37A, GATAD2B, PXK, OLIG2, PRKAG2, STXBP6, BPIFC, SCMH1, PNOC, FCN1, FSCN2, HSH2D, DCP1B, SULT2B1, MYBPHL, SUSD4, PSD2, SETD1A, ZNF536, KHDC4, KRT80, EDN2, C14orf93, GPR137, NFYC, APOBEC3A, ZYG11B, HES4, HEXIM1, KIF23, SMS, ARHGEF16, ADRB3, PSMC2, KMT2C, TFAP2E, RPTOR, MUC6, IFNL1, ZNF575, ARHGEF18, DSTYK, C17orf75, IPO13, GAS1, MYT1L, CAPN8, CASZ1, NCKAP5, TRPM5, CSTF2T, LSR, CASC3, ZNF571, SMAP2, C1QL1, MRPS31, RPS19BP1, UBALD2, UMODL1, TMEM132B, EBI3, ZNF839, GALNTL5, CAMKK1, DMKN, TMEM132E, CRYAA, SRCIN1, ODC1, GGT5, ERGIC1, ZBTB35, NTN1, CIC, INSYN1, RHCG, RNF217, TXNRD1, UBAC1, COL5A1, CXCL2, SMUG1, INO80C, UTS2R, LRFN3, NME1, PPP6R1, UACA, ITGB3BP, LRRC59, CLK3, INHBB, SYTL1, HOXD11, SH3BGR, GRM4, ATN1, ZC3H6, FZD2, DST, ABCG1, PEPD, PSMB2, ARHGEF1, BCL11B, NOTCH4, KRTAP10-1, RPLP1, PIM3, FHIT, GTF3C3, MAGI3, NXF3, ADAMTSL2, USPL1, KRT86, GPRIN1, TXN2, VPS52, MEI1, CRIP3, UBE2QL1, AKT2, MYLIP, GSG1, CPN2, FLOT2, COL23A1, OPTC, SRSF2, ZNF408, PODXL, THSD4, YY1AP1, NPTX2, ZNF527, ARF1, ZNF593, TMIGD1, ZFTRAF1, PTCH1, CENPX, PAFAH2, BAHCC1, SLC19A1, ADAMTS14, CACNG1, ENTREP1, DDR2, NKPD1, TBX15, KCTD2, KCNC3, PRKCA, RAC2, NDC1, KLHL26, CTDP1, PKM, SBK2, COXFA4L2, FXYD1, NFKBIA, TDRD12, NSG2, SEC14L1, ZNF212, OFD1, SYTL5, SYNPO, PCSK1N, KMT5B, MAN2C1, NFKBIE, DCP1A, HAS3, POGZ, HHIPL1, GSC, ZDHHC14, FRAT1, GLUL, FAM3D, MAST2, COG2, RPL10A, KCNT1, CDKN1A, PINLYP, TBXA2R, ANKRD34B, TPSD1, ALOXE3, POP7, HSF2BP, ABHD17C, SLC7A9, ADPGK, ZNF608, CRKL, RNF220, MVK, IL9R, AAGAB, LSM14A, PPARG, KCNN4, ESPL1, PRIMA1, ALKBH3, AJAP1, ECI2, DUSP1, CYTH1, ITPKB, KCNAB2, NT5C, MZF1, SH3KBP1, HES1, RYR1, CCL16, CCDC85C, PRKCZ, ATAD2, PDE9A, RIPOR2, ZNF234, AGPAT2, HCFC1, OTP, MYL10, ALKBH6, AMN1, RBBP5, TMEM92, CACTIN, NUP85, ASGR1, MLST8, OPN4, ZNF226, GRHL2, GPC1, ERCC6L, TMEM9, TRABD2B, VSTM2B, SLC6A19, GJB3, FUCA1, LHFPL7, ZFHX3, PARVG, SH3PXD2A, CAMK1, SLC41A2, TARDBP, LGR6, IFI6, SSH2, SCNN1B, CDH24, TTC3, CADM1, IRAK2, AIPL1, FUS, AGPAT5, ACAP3, SLC2A5, PLEKHF1, SERINC2, MASP2, RAB11A, ELL2, MOK, UBE2L3, GTF3C5, ZNF507, UBE2E1, NIT1, SHISAL1, IGSF21, SCUBE1, MEIS3, TSPAN1, COQ8B, H2BC13, RFTN1, ZNF383, DLC1, CLIC6, MTF2, FBXL20, NECTIN2, LIF, NFE2L1, SCN1B, SLC22A7, SORBS2, SKOR1, GUCA2A, FAM78A, TAMM41, RTP5, PRR7, ACP7, CYP26A1, FBXO7, KANSL3, NOS1, FAM222A, SPATC1, C9orf50, ZNF335, FLCN, RUNX1, MCOLN3, EIF4A2, KIF26A, KDM5C, RFT1, TMEM130, FZD9, DPF1, LRCOL1, FGD2, FCHSD2, PDXK, LRCH4, ERICH1, NDUFS3, SLC50A1, MSX2, MYOM2, ATP12A, AGK, MED29, NSD3, PITPNA, DNAJB8, WDR5, AP3B1, DDX51, ROR2, ZBTB8B, CD300LF, TINAGL1, TEFM, MAP4, DOC2B, KCNU1, ZER1, CHD5, CIAO3, UBE2B, ALDH3A2, SYT7, WDR36, WASF2, IHO1, BCAT2, ADGRL2, LAPTM5, KMT2D, RUNX3, RBM19, CTNND2, ARHGEF10, COL24A1, ASMTL, SDR9C7, DPH1, SND1, ATP4A, GRAMD2B, CDCP2, SLC16A5, CCND3, MCM5, CAMSAP1, TMEM255A, TIMM22, PTPRU, KBTBD12, LRRC75A, ADGRA2, EMC1, LBR, PRODH2, PTPN1, GNGT2, SSTR5, SOX5, TSLIG3C, PEMT, ANKRD10, KCNIP1, WNT9B, PJA1, IER5, SEC22A, ARHGEF12, ARHGAP24, PLAUR, PCP4, APOBEC3H, PTPRH, AJUBA, CHST8, ASGR2, AGPAT4, DYNLRB2, KLHDC9, RPS6KA5, BRPF1, ELAVL3, FOXB1, RPL27, C14orf180, NFATC4, SP3, KLHL22, DKK2, ZBTB32, HMGA2, SPSB1
Column: Table_3.xlsx-short_E1A_annotation-ENSEMBL
Caption: overlaps revealed a low number of conserved target genes (around 3%, Figure 2C and **Supplementary Table 3**)  Short_E1A (GSE105193) and MGG8TPC (GSE54047) ChIP-seq annotations with R package ChIPseeker, including overlap and GO terms for each experiment  Click here for additional data file

Genes (950): WNT9B, APLP1, FLCN, LRRC59, DPY19L4, RAI2, NOCT, MICOS10-NBL1, BAZ2B, PRKCI, TNFRSF13B, IFNL2, RPL27, TPSD1, MXRA8, FLNB, YY1AP1, GBA1, PODXL, FAM78A, ADPGK, NOS1, TNNI1, CD99, TEX101, COG2, ZBTB7C, EIF2D, UBE2E1, CACNA1I, MYL2, NOP53, ODC1, KCNN4, SUN2, DHRS3, CASZ1, ITGA11, TMEM101, PLEKHH3, HES4, EBI3, EIF1AD, OFD1, WNK1, PRKAG2, RPL21, SLC22A23, UACA, UTS2R, TCF3, TIMM9, CDKN1A, ZFP36L2, C21orf58, PTK6, IHO1, RAC2, DNAH17, ERO1B, PNCK, PIM1, PCSK1N, PIH1D2, MRPS31, ITPKB, GPRIN1, DPH1, SH3BGR, RBFOX3, ABLIM3, MMP17, DEDD, PNOC, UBASH3A, LGR6, PTPRH, KCTD2, SCUBE1, UTP18, THEM4, C17orf75, LGALS14, ADGRL4, LAMP1, DCAF5, LSR, FKBP5, ATP5MG, CTNND2, KCNIP1, KCNT1, JOSD1, ZBTB8B, TMEM132E, CA4, FUCA1, SRSF2, TP53TG3B, APOBEC3A_B, MAP3K12, SH3KBP1, SLC25A48, ZNF227, UBALD2, INSYN1, IGSF21, FABP6, AGK, NXN, TEFM, ATF4, ACTRT2, FAT3, ESPL1, SPPL2B, SLC50A1, FBXL20, CYTH1, ADGRL2, RIPOR2, CAMTA1, MLST8, RAP1GAP, DCLK1, INHBB, HAUS7, LRCH4, CIC, ZNF408, ADRB3, CWH43, NIT1, MED29, HNRNPL, GALNT9, PLEKHG2, SLC38A10, NFKBIL1, FCHSD2, FOXL1, SULT2B1, MTF2, SESN2, MASP2, MRPS23, C1QB, LRFN2, TMEM132B, GRAMD2A, COL24A1, LIF, GPR142, WNT3, AGPAT2, PJA1, OPTC, PDK2, SMAD3, DNLZ, TSPAN1, NFATC4, ZNF608, CDH24, COL23A1, DNAJB8, PVALB, DCP1A, LONRF3, HCFC1, UBAC1, DLC1, CACNA1B, GPR84, BARHL1, ABHD17C, AGPAT5, KMT2D, PDXK, CHRNA4, ABCG1, ZMPSTE24, NFKBIA, PAPSS2, ERG, TRIB1, OTULINL, TRIP4, CLIC1, ZNF226, IRX4, FGD2, ACTL6B, RCOR1, PLAUR, SHOX, TMEM222, BPIFC, ZNF71, IL17B, OLIG2, HIGD2A, SEC22A, CEBPA, C1QTNF3, MAST2, TMEM45B, EMP3, EIF4A2, UBC, FRAT1, APOBEC3H, ZNF837, MEIS3, KDM5C, CREB1, GPR3, KCNMA1, SLC71A1, ARHGAP5, NKAIN2, FBL, ZC3H6, BSND, CSNK1D, ZBED1, NUP85, DHRS4L2, B4GAT1, DMAP1, GNGT2, CHD3, RPL10A, ZNF234, ARHGEF1, ZNF629, UBE3B, ECH1, L1CAM, EMC1, SBK2, INTS12, PRR7, CTNNB1, ASGR1, NDUFS3, ALG10, GLUL, ADAMTS14, C9orf50, ZNHIT3, HAS3, PARVB, TTC28, PPP6R1, C16orf95, HSPE1-MOB4, GNB2, LSM14A, NKD2, ZNF507, KMT2A, NFYC, GPR137, TCTN2, ZNF92, GLTP, DHX33, KISS1, UBE2I, TFDP1, MUC16, PIM3, NSG2, MPP2, FXYD1, ONECUT3, HLA-G, GSE1, CHD5, INO80C, ZBTB40, KBTBD12, CDH22, NFE2L1, FBXO7, YJU2, MAG, EFCAB11, POGZ, MCM5, WNT7B, MLN, STC2, DSTYK, ITGA8, TMEM259, CABIN1, ZFTRAF1, TRARG1, CXCL2, CAMSAP1, PLXNA4, CYP2S1, ACTN4, CEP112, CIAO3, CTNNA1, PARVG, KHDC4, HMGA2, CHIC1, CACNG2, NEU2, ALKBH6, MAN2C1, TMEM9, SCNN1B, ERCC6L, KCNU1, LIMCH1, GTF3C3, WDR74, CDH4, KLHL22, HCST, CYP26A1, NUGGC, SESN1, PTGIS, RASD2, TNP1, RBM19, GTF2H4, LHFPL7, AHRR, UFD1, CENPP, PRKCA, JADE2, ATP4A, SPSB1, CD300LF, PPARG, DDI2, LGALS4, SLC35F3, KCNQ4, SHISAL1, RPS19BP1, CHMP6, ZNF395, SMUG1, LBR, OPN1SW, MCOLN3, UBE2QL1, MYH10, IRGC, XXYLT1, VEGFA, RUNX3, GHDC, IL9R, QSOX2, ADGRG1, THRB, SKOR1, FGF18, ASGR2, CCL16, GRHL2, B4GALNT3, B3GNT8, STX16, ARHGEF18, STK10, VPS37B, MYL10, NPY4R, ALDH3A2, IPO13, FTL, KRT80, SCN1B, SERINC2, ZNF827, BBC3, PAF1, TBCA, GSG1, NRARP, CCDC85C, IGFL1, PLA2G6, HEYL, CCN6, SLC41A2, SLC60A2, ADGRF3, ZNF527, COL5A3, ERGIC1, DDX55, PRKAR1B, ACTR3B, UBTD2, ZNF593, LRCOL1, PDE9A, MPLKIP, COPS7B, KLHDC9, IER5, ZNF536, IFNGR2, NCCRP1, HPCAL1, PLPBP, AGPAT4, PDIA4, TBX15, CYP2B6, CHST7, ZYG11B, TMIGD1, ADAMTS12, EDN2, IPO4, LSM14B, OPN4, BCL2, TXN2, CD300LB, BRWD1, ZNF213, LRP1, SELENON, FZD2, SZT2, SMAP2, GAS1, ZNF335, SUPT5H, ADARB1, MXRA7, ETS2, USP30, PSMC2, HJV, DCAF10, ACAP3, STMND1, GOLM1, ANKRD10, PES1, ADAMTSL2, LOC728392, LRBA, CCNI, EZH2, AMN1, UBE2L3, RYR1, RABAC1, RTBDN, TSPYL2, FZD9, CYP2F1, PEPD, MB, ALKBH3, KMT2C, SULT4A1, PTPN1, MZF1, SYNPO, SLC6A19, RASA4, WDR45B, PITPNM3, PRIMA1, PTCH1, NOSIP, FOXD2, CRIP3, DHX40, ZNF212, POP7, TSLIG3C, SP3, AVPR2, RARB, PAFAH2, MTMR3, ARHGAP33, CASC3, PCBP3, LRP6, SCNN1G, HNF1A, COG7, IZUMO1R, USPL1, IFNAR2, CCND3, ZNF839, NEGR1, AIPL1, C1QL1, COL18A1, KANSL3, STXBP6, STPG4, CHST8, WDR36, GALNTL5, GGT5, ENTREP1, C14orf93, ITGB3, WDR87, BRPF1, LRRC7, UMODL1, DMKN, AHDC1, RNF220, NDUFS7, CYP4F2, IFI6, KCNC3, NKPD1, SYNGAP1, ZBTB32, TMEM255A, APOL5, GRM4, LAPTM5, PKM, SMARCD2, AP3B1, SMS, ECI2, ASMT, CRKL, RXRA, CDCP2, CADM1, PLXDC1, CHEK1, STX1A, LAMC3, LUC7L, SUSD4, RPS7, CABP1, AGBL5, TFAP2E, ABTB3, DICER1, CEP85L, MAGI1, ARHGAP24, ALDOA, MUC6, SEC14L1, CDK16, TXNRD1, C19orf12, SPACA9, RPTOR, FLOT2, GABPB2, SLC22A7, AHNAK2, MBTPS2, SRRM3, COXFA4L2, CRYBB1, NSD3, RAB11A, SDR9C7, PRKCH, PEMT, KLHL3, LRRC37A, AP3S1, ARHGAP29, RBL1, FNDC10, PRCD, SSBP2, CTDP1, NID1, GUCD1, ATAD2, ROR2, MYOM2, MYO18B, TOB1, MEGF6, CDCA2, PKD1L2, SLC7A9, KLHL26, KCNAB2, VPS52, CST11, WDR5, RTP5, FAM53C, ACSF3, LVRN, RFTN1, GRAMD2B, KDM6B, NDUFAF3, PRX, SERPINE3, HCK, PGLS, RNASE12, BANP, NME1, CYP2A6, LRRC75A, ANO1, IFNL1, KMT5B, LGALS8, CCDC88A, C14orf180, SYTL5, EGR3, PTAFR, NCKAP5, KIF23, GGA3, SPOCD1, ZNF569, ALOXE3, TIMM22, ATP2B3, DIP2C, KCTD15, BRF2, NXF3, JUN, FGF21, LRFN1, CADM4, SYNRG, MSX2, DOC2B, EPB41, SSTR5, CAMK2A, TMEM91, DDX51, CCAR2, PRDX1, MYT1L, TMEM145, FAM3D, EFCAB14, GRAMD4, UPK3A, COL26A1, MECOM, IRAK2, DDR2, MYBPHL, FOXJ3, SHLD2, PCLO, ARHGEF10, NTN1, JARID2, MAP4K1, GUCA2A, LINGO1, RPL19, ZNF703, TARDBP, NDC1, NOC4L, NAGPA, DPF1, WIF1, DUSP1, DYNLRB2, SUPT7L, SLC7A10, SCGB1A1, SH3PXD2A, KCNJ2, NPTX2, LHFPL2, POTEM, SIK1, LGALS7B, NES, PHYKPL, LGI4, SIM2, SORBS2, TTC3, IL12RB1, MAGI3, SOX5, HIPK4, NUF2, CIMAP1C, ITGA9, ATN1, RBBP5, GTF3C5, SYCN, GMDS, CRYAA, TRIP12, SEMA6B, ANKRD34B, ARID1A, MMEL1, ATP12A, MOK, GRAMD1A, TSPAN4, PLEKHF1, NOTCH4, SOD1, RFT1, ERICH1, DLL4, TMEM242, PITPNA, CASQ1, CACTIN, WSCD1, FCGR2A, PPP6R2, CPN2, HUNK, ACP7, MEI1, GSC, KIF26A, AKT2, RPS6KA5, SHANK1, PRODH2, SPATC1, NT5C, REXO4, SLC19A1, PAFAH1B3, DDTL, H2BC13, ZER1, HOXD11, PXK, FRG1, HSP90AB1, CLEC16A, ZNF875, ARHGEF16, GJB3, PLA2G7, TNFRSF8, CD68, KCP, ADGRA2, ZFHX3, FAM222A, SLC2A5, FSCN2, CAMKK1, SCMH1, CDC42BPA, SIRT4, KDM4B, SLC25A6, GATAD2B, TAMM41, ZNF575, ASMTL, VSTM2B, CENPX, RNF217, HSF2BP, TMEM130, NCOR2, WASF2, UQCC6, KRT86, SEMA3F, FAM241B, KIF6, DEDD2, ITGB3BP, PRKCZ, C19orf33, TRABD2B, IRF3, CLDN14, PSD2, AAGAB, PSMA4, VAV3, FFAR3, ANO2, C19orf81, FCN1, CLIC6, SND1, LCK, SMG8, RFPL4B, PTPRU, HES1, SLC16A5, METTL23, STAT6, NECTIN2, PEAR1, UBE2Q1, ARHGEF12, TSC1, SLC16A2, TBC1D22A, ATP1B1, WNT3A, CHD4, RBFOX2, DCP1B, UBE2B, SCAMP1, ZDHHC22, FOXB1, FHIT, OTP, TDRD12, AGPAT3, CLTC, TRPM5, DLK1, BCAT2, KANSL1, LMTK1, TMEM92, CFAP53, HEXIM1, FEM1B, LTBP4, ZDHHC14, FOXC1, ZNF571, SSC5D, CLVS2, OR6S1, MAP4, CTAG1B, CCNT1, ARF1, CARD10, MARCHF10, ELL2, URI1, MFSD6L, CAMK1, ELAVL3, DKK2, ZNF789, SETD1A, EXOC3L4, SYT7, ARAP3, CSTF2T, UQCRFS1, PINLYP, SYTL1, DST, HHIPL1, COL5A1, LRFN3, NPHS1, BAHCC1, FBXW8, CLK3, MYLIP, THSD4, DLG4, NFKBIE, AJUBA, TMOD1, BCL11B, TOB2, TTC9B, KRTAP10-1, ATF7IP, ZNF383, NAP1L1, RHPN2, ZNF469, CACHD1, ASB2, PNPLA7, SLC2A6, PDCD5, TMEM121, HEXIM2, HMOX1, RHCG, FCMR, MLLT6, CHD9, ARSA, PCP4, SPTBN4, AJAP1, PHC2, PSMB2, HMGN2, TNFSF9, MYO1F, CPEB4, ZNF557, MVK, THBS1, RIMBP2, MN1, TBXA2R, FBXO17, SSH2, RPLP1, DNPEP, CACNG1, COQ8B, HMGXB4, HSH2D, HS6ST3, ANG, TINAGL1, FUS, GPC1, CAPN8, WNT16, SRCIN1
Column: Table_3.xlsx-short_E1A_annotation-SYMBOL

Genes (755): AKAP19, ADGRV1, ENTPD4, RHOJ, ETV1, SNX16, ADGRA2, ABCA8, TSC22D1, PPP1R36, HAO1, TP53TG3B, BAALC, FAM133A, SKOR2, PSD3, MAPKAP1, SRI, CRYAB, BRINP2, DEGS1, PPP1R9A, GBX2, CLIC4, FSBP, SPACA9, CPM, DENND1A, RABGAP1L, RSAD1, RSPH10B2, MAP2K5, RSRC1, SLC8A1, SEMA3E, PDCL3, SEMA3A, TM4SF1, FBXO36, ABHD2, SIRT4, ZNF703, PREP, DOCK3, KCNH8, ROBO1, KCND2, DOCK4, LHX9, TRPC6, GNB4, EDNRB, MAOA, DCC, VPS13D, HCN1, COL1A2, CYRIA, ADRA1D, UBE2J1, SYT16, SLC39A10, RND3, OR11H4, QPCT, TMEM237, GLI3, PPP1R42, CEP83, KATNAL1, DACH2, PODXL, RANBP17, ARHGEF12, CBLB, NFIA, LDLRAD3, TMEM17, FGF1, TAF1B, KCNH5, USP25, KCNAB1, RANBP9, TCF4, CAPN13, RASSF10, TMEM38B, LNX2, AKT3, MRGPRX4, PMP2, NARS2, CALD1, ITGA4, RNF24, ARHGEF3, ASB4, SMARCAD1, VAV3, OR4F29, CCNH, CAMKMT, KAT6B, THSD7A, NXPE1, TRIM2, RNF150, ATP10B, PSPH, KRT222, ICA1, RGPD4, EFR3A, EPAS1, HBB, CNTN5, THADA, MAT2B, METTL8, IFNAR1, ZBTB20, FAM3C, PHIP, PTPRZ1, JAZF1, TLE1, CYRIB, RPGRIP1L, FAM13A, LOC124900286, LGR4, KCNJ13, TNS3, EHF, CHSY1, RNGTT, PTPN13, EPHA6, ACVR2A, SOX2, FOXD4L3, LSAMP, RBMS3, GAS7, RGMB, MTHFD1L, GRIA3, SLC5A4, DNAH7, PPP1R17, KDM4C, RGPD1, PTCH1, CHCT1, XRCC2, SPIDR, KRR1, PHTF2, DUSP6, TSN, PGAP1, SMN2, GNAI1, LCA5, EPHA3, TMPRSS11E, SATB2, SCRG1, RAPGEF2, MSTO1, ACTBL2, KIF26B, CMTM8, OR11H12, RGS1, STK32A, SALL1, RAD18, GFRA4, ZNF652, ELAVL2, FAR2, OR1A2, UBC, FEM1C, ITPR2, GPR158, NOTCH2NLA, CNOT4, ABI1, CNMD, ZNF595, EPN2, TLE4, CRLF2, SRBD1, DRD4, PPARGC1A, MDM2, EVA1A, SC5D, CCND2, VAMP4, SRSF5, ALCAM, PCLO, USP46, LIMD1, ZFHX3, IGF2BP2, TBC1D3H, PNPLA7, FOXD4L5, KCNQ5, PDE4B, DNM3, CYP2A6, LRP1B, KIDINS220, LAPTM4B, CHRM2, C22orf23, LPAR1, HMHB1, ADAM22, OXR1, HIP1R, NR4A2, PHF6, SRGAP1, PPFIBP1, RBMS1, LRP5, LYPLAL1, SLC52A3, MDFIC, AATF, CNTNAP5, MBNL1, SPDYA, PLA2G4A, HDAC9, STMP1, ALG10B, FCHSD2, CSMD3, SNTB1, LRFN3, PCDH7, OSBPL3, SPIN4, LRRK1, ZNF615, CYP7B1, SMYD3, FOXC1, FADD, ANKRD28, WWTR1, ST8SIA4, PLCB4, GPR25, CHL1, STARD7, SELENOT, GABRB2, VWA3B, KCNJ2, EHBP1, DPP6, TTC28, KCNG3, CIMIP1, TRIM48, PLXNA2, COPS8, CDH18, ANKRD44, FOXR1, GOT2, CDCA2, ZNF804A, SLC5A12, PIK3R1, DAD1, TNFAIP6, LRGUK, PCDH15, FBXO4, SOX11, SKOR1, CWH43, NTM, OLIG1, ANKRD30BL, BICD1, RPA3, KIF4B, CD28, SKAP2, IL1RAP, LRRN3, HNMT, SEMA3C, PTH2R, CANX, UNC5C, MAB21L2, VCAN, PRRC1, NXPH1, PEBP4, QKI, CYTIP, TAOK1, H2BC15, RC3H1, GIMD1, NUDT10, FHL2, TMPRSS15, FAM24A, FTO, HRK, COL22A1, GAP43, ARRDC3, PREX1, SASH1, LPAR4, B3GALT2, SESN1, PPP1R21, HEY2, PTPN12, PCDH17, TRIB1, EDA, PDE4D, CSRNP3, SORCS1, ARHGEF26, ADGRB3, XYLT1, PDE7B, POTEH, CDH2, SLC1A3, PGK1, KLHL4, ALG10, SSB, ZNF766, SLC26A5, IGSF11, RNF217, KIF13B, LACC1, HDGFL1, SERINC5, SMG1, ZP4, SACS, DLX2, NBPF10, ATRNL1, TSPYL5, ANKRD55, PSMD14, STARD13, DGKZ, SNAP29, SUPT7L, DGCR6, RASL11B, EPS8, CDK5R1, CTNND2, ADAM29, PLCB1, INPP4B, SPEN, IER5, SPAG4, SPATA31A3, CSNK1G3, GYG1, MYNN, ELOVL5, DHFR2, KLHL13, ARHGAP15, CASR, RCL1, TXNL4B, EEA1, TBC1D5, CDH8, SAMD9, TMTC3, RGS12, NCAM2, CDK6, ZYX, M1AP, FRG1, ADAM9, C14orf39, ST7, SPATA4, MFSD6, SLC38A11, SLC3A1, SGO1, NYAP2, CLINT1, GJC1, BACH1, KAT2B, TUT7, BMPR1B, FUT8, CAMK2D, ZNF92, DPP10, LRPAP1, GIT2, CRIPTO3, KCNJ3, USP47, KCNE4, INPP5D, NLGN1, CNTN4, S100G, GRB2, MTSS1, RBPJ, ATRX, MOK, HAPLN1, KCNT2, PDGFRA, TCF12, RAPGEF4, CABLES1, ZFP36L1, ITGB8, CDK14, RIMS1, FAF1, IFT22, AMFR, SEMA6D, SNX10, RNF38, SNTG1, TBC1D12, SERF1A, CAV1, GOLGA8B, HIF1A, EHD4, NFKBIZ, TM4SF20, NAMPT, PDE5A, FST, TRIM73, ENPP4, CNTN1, ZNF608, POTEB, CHIC2, SOX8, PSME3IP1, ITGB5, STXBP4, MGAT4A, KIF1B, KIF21A, SOX6, KIF14, GUCY2F, ZNG1F, MTRR, CCDC34, LPP, IGF2BP3, TACC1, NBEA, PDGFC, DLGAP1, NUDT12, TXLNB, WWOX, MTERF1, RAD21, DENND5A, GALNT5, FAM156A, COL4A3, ZNF621, FAM204A, ADGRL3, TMEM106B, NPEPPS, LRBA, EEF1A1, RFX3, RNF112, JMJD1C, NOTCH2, SORL1, POTEA, KNOP1, ZBTB40, UBR3, SEMA3D, PDLIM3, CNTNAP2, TNFSF9, ERCC4, NR5A2, MICU3, TRAF6, ANKRD50, TBL1XR1, SLITRK1, PHF20, RPS10, FABP5, NIPSNAP3B, ZNG1B, CEP41, GAB2, ATG10, PHLDA1, SPINK1, XIRP2, CPXCR1, MARCHF6, AGMO, FMN1, STX6, TRPA1, PRDM7, ROCK2, MAP2, HNRNPLL, ST6GAL2, NR2F2, LAMB1, SLC27A3, NAV3, RNF19A, ZNF691, TSPAN12, MYO3B, ARL2BP, DNAJB4, GYPC, GNAT3, KIAA2013, AHCYL2, SLC1A1, SLITRK3, ARL5A, TPST1, CNTNAP3B, GPD2, CDK8, TAS2R7, C1orf87, CACNA2D1, UBP1, NOSTRIN, ADAM7, IRX2, PPP1R1C, NRARP, SGK3, CT83, FBXO32, ARX, CRIPT, PPFIA2, TIAM1, TNRC6B, CLDN11, TOX, OSCAR, EBF2, PDE6A, PLPP1, ARPP21, BCHE, IFIT2, DCAF4L2, PBX3, HADH, POU2F1, GAPVD1, AVL9, PDE10A, DSCAML1, TP53TG3, PTN, ZNF763, POT1, MTMR2, TRIM64B, ARHGAP18, RARB, CYP27A1, PLOD2, RFPL4B, PAG1, SPRY1, KANK1, SMAP1, MYO10, ASB18, TYW5, FIGN, CATSPERT, NR3C2, FAT4, CP, PJA2, RFFL, EXT1, TMEFF2, ZXDA, RCN2, PTPN21, PLK2, CYTH3, SLC35F1, RLN2, STAM2, EMB, AOPEP, UNC5D, LRRC8B, VPS13B, GABRR2, ACTR3, MARCO, CARD18, HIBADH, PAX8, AGR3, KHDRBS2, LEKR1, C14orf180, RPS6KA5, GAREM1, STOX1, CDC14C, CBX5, TPK1, ZNF438, CDC42SE2, GRAMD2B, CCZ1B, PDE4DIP, LNX1, ZNF532, KLHL32, UNC80, SPOCK3, ARSJ, ZNF385D, BCL11B, STX8, LRIG3, C1QL3, ACKR3, MACROD2, NPAS3, PLEKHG1, RTL9, CWC22, GPR39, ESRRG, QTMAN, SPRY3, DOCK10, GRAP, GPM6A, ERF, PLS3, FAM20B, EPHA4, DDAH1, USP13, DNAH14, VAPB, CHPF2, PELI1, KCNV1, CREB5, VANGL1, GYPA, CHRNA6, TRPS1, DSP, MYT1L, GOLIM4, EFHC2, C1orf162, MAGI1, ZNG1C, MATCAP2, P2RY1, STEAP1, SOX30, HSD17B13, S100B, TAOK3, DEFB112, TTC39C, FAM133B, SLC26A7, AASS, MTUS1, BBX, MAGI2, WRN, RIMBP3, GPR150, ANXA1, BPIFB4, GDPD1, BCAT1, COL9A3, SATB1, HAS2, TPTE, ITSN1, TMEM196, POU5F2, DCBLD2, SHROOM3, DCAF6, ANK2, CHD7, GBE1, BRINP3, MTRF1L, SLC66A3, EFNA5, ZNF716
Column: Table_3.xlsx-GBM_annotation-ENSEMBL

Paper: PMC7937961 (part 2 of 3)
